Paper: PMC4029132
Source: Rummagene, which extracts columns of genes from supplementary tables. Genes are given as human symbols even where the study used another organism, and not in the table's order.

Column: 1471-2164-15-167-S1.XLSX-TableS4-Unnamed_3
Caption: trimmed reads (Phred score 35) of eight pooled individuals of normalized cDNA libraries and 38,056,38**1**  Additional file 1: Table S1-Table S7Table S1: Size and number of reads (after quality trimming) for each sample. TM = territorial male, SM = sneaker male, F = female. Table S2: Enriched functions throughout the whole transcriptome of Tripterygion delaisi with elevated GO-term function and the clustered lower-level GO-terms (if applicable). The letter correspond to letters found in the treemap (Figure 2). Table S3: Genes expressed on average above 10000 reads throughout the transcriptome. Normalized expression values for all 15 individuals, as well as average and sums are provide Table S4: List of differentially expressed contigs with successful gene annotation between territorial male (TM) and sneaker male (SM) of T. delaisi. Table S5: List of differentially expressed contigs with successful gene annotation between sneaker male (SM) and female (F) of T. delaisi. Table S6: List of differentially expressed contigs with successful gene annotation between territorial male (TM) and female (F) of T. delaisi. Table S7: Posterior probability of differential expression of each ‘candidate gene’ isoform for each of the comparisons. Gene name and description as well as T. delaisi transcriptome contig identifier are provided. Probabilities marked in red were found to be significantly differentially expressed, but only the grey cell were differentially expressed after exclusion of differentially expressed contigs due to high individual variation (SD > Mean)  Click here for file
Genes (104): FGFBP1, PARP6, SPPL3, TSPAN5, DCLK1, RAB27B, PPP1R2, AGPS, PTPRS, RAB11FIP5, SUCLA2, MYO9B, BIRC6, ATP6V0A1, NUDT5, LMNB2, PDXK, NPNT, MADD, OLIG2, AOC3, SUCLG2, CSMD2, CPT1A, ABCA1, USP54, PPFIBP1, FGFR2, GPR22, RYR3, DCLK2, KIAA1549L, STAT5A, SWAP70, TNS1, OCLN, MTMR1, CHST7, TTC28, RGMA, RDH12, SLC29A1, NTRK3, TNFRSF14, RAB2A, FXR2, PCDHA8, DPYSL5, DPP3, DPYSL2, SULT4A1, RBMS3, PKP4, GON4L, SPINT1, SLC33A2, KSR2, FRZB, USP36, PARP1, TMTC3, NKTR, ANKRD28, PCNP, TGFB3, MPP2, TMEM132E, ADAM23, EIF5A2, YME1L1, SNX25, MICAL3, MGAT4C, CEP170, ABCD1, RAP1GAP, PREX1, PCDH10, RPS12, PPM1L, P2RX7, ABCA3, NR1D2, HSP90B1, FKRP, KMT2E, PRKCD, OPRL1, CHRNA7, STAU1, LRIG1, CCT7, SYTL1, SLC6A8, UTRN, RIMBP2, SPARC, PLPP3, MFSD6, ALDH1A2, RBM28, SETD2, LASP1, USP24
